Source: Rummagene, which extracts columns of genes from supplementary tables. Genes are given as human symbols even where the study used another organism, and not in the table's order.

Genes (136): ABCC9, ABHD16B, ABLIM1, ACKR3, ADAM9, ADAMTS3, ADAMTS9, AGT, AKAP12, APIP, ARSG, ASB8, ASL, ATL1, ATP2A2, BEST4, CARD16, CASS4, CCDC102B, CCDC3, CCDC68, CCKAR, CD99, CDYL2, CEPT1, CLEC2B, CLU, CNR2, COBLL1, COL10A1, CRLF1, CST2, DOK5, DUSP18, EPHX4, ERCC8, ETV4, EVA1A, FBXO3, FGF13, FLI1, FNBP1L, FOXC1, FUCA1, GALNT4, GKAP1, HLX, HMGCS1, HMSD, HRK, HSD17B2, HTR7, HTRA1, HTRA3, ICAM4, ICAM5, IGDCC4, IL1RAPL1, IL7R, ITIH1, ITIH3, KLHL7, L2HGDH, LAMA3, LCE2A, LIF, LIPT1, LRP11, LY6G5B, LYN, MAJIN, MATN2, MFAP4, MGP, MILR1, MMP1, MMP3, MOGAT2, MRPS23, MSMO1, NAAA, NES, NFIA, NLGN1, ODAD3, OR10G3, OSGIN1, OSTF1, PDCD1LG2, PDE8B, PEG10, PGM5, PLPPR3, PTGES, R3HDML, RAD51, RARRES2, REP15, RGCC, RGS2, RNMT, S100A3, S100P, SALL1, SATB2, SCN2A, SEMA3F, SERPINA3, SGIP1, SHANK2, SHLD1, SLC16A6, SLC4A4, SLC6A9, SLIT3, SPTLC3, TACSTD2, TATDN1, TGDS, TMEM59L, TMOD4, TNFSF4, TRPA1, TSHZ2, TTC12, UCP2, VWA2, VWCE, VXN, WNT6, ZFPM2, ZNF107, ZNF195, ZNF222, ZNF417, ZNF789
Column: mmc1.docx-0-Gene
Caption: Online Repository text

Genes (136): AKR1B10, ANGPTL1, ANXA2R, AQP3, ARHGAP18, ARRDC4, ASIC2, ATG9B, ATP1B1, C4orf36, CACNB2, CAND2, CCDC80, CDC50B, CDK17, CFAP45, CGNL1, CHRDL1, CKS2, CLDN15, CMYA5, COL14A1, COL16A1, COL6A6, COPG2, COQ3, CYP2J2, DACT1, DEPP1, DHRS3, DIRAS1, DMD, DPT, EID2B, ELAPOR2, EPHA5, EPHB6, EVI2A, FAM222A, FANCA, FAT4, FBXO32, FCMR, FGF18, FITM2, FLYWCH2, FNDC1, FREY1, GAA, GAL, GALNT12, GDF10, GHR, GIT1, GLIS2, GLRX, GMDS, GNAZ, GPER1, GPR68, GYPA, IGF1, IQCE, JAM2, KCND3, KCNG1, KCNJ8, KCNN2, KIAA1217, KIR3DL3, KLHDC7B, LAMB2, LPO, LRMDA, LRP8, MEDAG, METRNL, MFAP5, MUC4, NAV2, NEFM, NEK10, NFIB, NNAT, NOVA1, NPIPB3, NPR1, NR3C2, NRCAM, OGN, OLFML2B, P2RY11, PAX4, PBX1, PBX3, PDLIM4, PI16, PIP5KL1, PPL, PPP1R2B, PRKCH, PTGIS, PTH1R, PTPRD, RAB30, RIPK3, SCN2B, SCN4B, SEMA3A, SH3BP5, SHISAL1, SIPA1L3, SLC13A3, SLC39A5, SLC7A14, SLIT3, SPRY1, SPRYD7, STAC, STKLD1, STMN3, SULF1, SYNE2, SYTL2, TBPL1, TCERG1, TGFB3, TLX2, TMC4, TMEFF2, TMEM151B, TMEM97, TNNT2, TTI2, ZNF230, ZNF503
Column: mmc1.docx-0-Gene_1
Caption: Online Repository text

Genes (64): ALX3, APBA2, AQP11, ARRDC4, ASB2, BHLHE23, BOC, CCL28, CCN5, CDC73, CEMIP, CHI3L1, CMYA5, COL14A1, COL9A3, CYBA, DCHS1, DNAJC4, EID1, EPB42, FAM107B, FCRL1, FES, FZD8, GPC3, GPRC5C, HLA-DRB3, HRK, HSD11B2, IL34, IQCN, KCND2, LGI4, LIF, LRRC15, MAF, NUDT22, OLFML3, OR6N1, P2RX7, PARVB, PIK3C2B, PIWIL4, PLA2G5, PLXDC2, PLXNC1, PRR16, PRRC2A, PTPRD, RANBP2, RASGRP4, RAX2, RXRB, SBSN, SCUBE3, SERPINB9, SLC30A3, SOAT1, SUSD2, TMEFF2, TRIM63, TSKS, ZC3H12C, ZNF417
Column: mmc1.docx-1-Gene
Caption: Online Repository text

Genes (69): ACBD6, AIMP1, ARHGEF28, ARL4C, B3GLCT, BCHE, CADM1, CCDC85A, CCKAR, CDK17, CES1, CFAP299, COL7A1, COQ3, DCTN3, DPT, EDIL3, EDNRA, EFNB1, ELAPOR2, ELOVL4, ENTPD7, EPHA5, FGF13, FHL3, FLRT3, FOXC1, G6PD, GGT5, GLIS1, GNPTAB, GSTM2, HBA2, HCLS1, IHO1, INA, KCNMB4, LEMD2, MARF1, MATN2, METTL27, MID2, MT1G, MYO1E, NLGN1, NOVA1, PEG10, PGA3, PIGZ, PLAAT3, PLPPR3, POLR2F, POMC, PSKH1, RTF1, SERPINE2, ST3GAL5, SYTL2, TEKT4, TMEM151B, TMOD4, TMSB15A, TOGARAM2, TWF2, UCN2, VXN, ZNF462, ZNF850, ZNF91
Column: mmc1.docx-1-Gene_1
Caption: Online Repository text

Genes (27): ARRDC4, CCKAR, CDK17, CMYA5, COL14A1, COPG2, COQ3, DPT, ELAPOR2, EPHA5, FGF13, FOXC1, HRK, LIF, MATN2, NLGN1, NOVA1, PBX3, PEG10, PLPPR3, PTPRD, SYTL2, TMEFF2, TMEM151B, TMOD4, VXN, ZNF417
Column: mmc1.docx-2-Unnamed_0
Caption: Online Repository text

Genes (133): ABHD16B, ACTG2, AFP, AGER, AIFM2, ANKFY1, APBA2, ARRB1, ATP10A, ATP6V1C2, B3GNT8, BFSP1, BLM, BLZF1, BTNL8, C17orf75, C1QL1, CACYBP, CARMIL3, CBS, CENPF, CENPL, CENPM, CENPW, CLDN15, COL14A1, COL8A1, COMP, CSKMT, CYBRD1, DAZAP1, DDIT4L, DHFR, DHODH, DLD, DNMT3B, DPP3, DRC5, DTL, E2F2, EGR1, EID3, EIF4E, EPS15, ESS2, EVC2, FASTKD2, FBF1, FGD2, FLVCR1, GAL3ST4, GINS1, GLUL, GPC2, GSTCD, H2AC16, H3C6, H3C8, HACD1, HEPH, HPCAL1, IPMK, KANSL3, KIF2C, KLF3, KLHL26, KPNA2, KRTAP1-5, LPIN3, LRRC23, MAP3K7CL, MARVELD2, MKNK2, MPP2, MRPL52, NFKBIE, NRP1, OGFOD1, OGN, PAN3, PARPBP, PIMREG, PIP5K1C, PKMYT1, PLAAT3, PLAC9, PLCL2, PMPCA, POLQ, PRKG1, PSAT1, PSG3, PSG5, PSRC1, RAD51, RADIL, RNF170, RRP15, SART3, SCT, SEMA3C, SH3KBP1, SHROOM3, SIX4, SLC12A8, SLC35B4, SLC4A4, SLC7A1, SLC7A5, SMAD1, SMO, SPINK7, TACC3, TGM2, TIPIN, TLE2, TLR3, TMEM37, TMEM86A, TMTC4, TNC, TOMM34, TPX2, TRNP1, TSR1, TUBB, UBE2C, UCN, USP49, USP7, ZNF232, ZNF286A, ZNF846
Column: mmc1.docx-3-Gene
Caption: Online Repository text

Genes (127): ABTB1, ADAMTS2, ADGRB1, ADH1C, ALKBH8, ANKRD23, APCDD1L, ARHGAP26, ASF1B, AUNIP, C22orf23, CALML4, CASD1, CCDC102B, CCDC68, CCL8, CD99, CDKN2B, CEP128, CFAP144, CIMAP3, CLEC4A, CLHC1, CLN6, CMSS1, CYP7B1, DARS2, DCHS1, DESI1, DHX32, DHX34, DLK2, DONSON, EME1, EMILIN2, ETV4, FAM163B, FAM78A, FH, FITM2, FUS, GINS4, GLRX2, GPATCH11, GSN, H4C15, HBA2, HIF1A, HMGCS1, HSD17B2, HUWE1, ICOSLG, IFI44L, IFRD2, IGDCC4, ILKAP, ISYNA1, KBTBD2, KRT3, LAG3, LHFPL4, LRP11, LRR1, LZIC, MAF, MAGOHB, MCCC2, MCM8, MCOLN2, MEDAG, MIS18BP1, MMP10, MS4A18, MTDH, MTHFD2, NEK10, OSGEPL1, PDZD2, PGAM5, PHTF1, PIGA, PPIH, PPP1R12B, PPT1, PSMD1, PSMD9, RABL2B, REP15, RMP64, RNF8, RNFT2, RXFP3, SDS, SEZ6L2, SIL1, SIPA1L2, SLC19A3, SLC25A19, SLC37A2, SMN2, SRSF1, SRSF3, SRSF7, STMN3, SZT2, TARS1, TCF7L1, TEX29, THBS4, TLR2, TMEM100, TMEM158, TMEM176B, TRIB2, TRIM61, TRMT10A, TRMT11, TRPA1, TRPC4, TTC39B, UACA, UHRF1, VCPKMT, WDPCP, XPO1, ZNF761, ZNF773
Column: mmc1.docx-3-Gene_1
Caption: Online Repository text

Genes (161): ABCA1, ABCC3, ACBD6, ACTA2, ACTG2, ADGRF4, ALDH1A1, ANKRD36, ARHGEF17, ASNSD1, ASPRV1, ASTN2, ATAD3A, BACH2, BATF3, BTG1, C1QTNF12, CAPNS2, CCNE2, CDC45, CDH15, CDK12, CENPM, CFAP144, CHLSN, CNIH3, COL4A5, COMP, CRTC1, CRYAB, CSRP2, DCHS1, DHRS3, DIPK2B, DLGAP3, DNPH1, DYTN, EARS2, EFCAB12, EHD3, ENPP4, EPHB3, EPHX4, EXO1, FAM50A, FBXW8, FGF1, GAS1, GATA6, GFRA1, GGTLC1, GPR173, GRAMD1A, GRIN3B, H3C15, HBA2, HBM, HEXIM2, HHEX, HJURP, HMMR, ID1, ID3, IFIT1, JAK2, KCNH2, KLLN, KLRG1, KRTAP19-8, LEF1, LSMEM1, MAPK10, MATCAP1, MATN2, MCM6, MMP24, MPI, MRPS6, MTFP1, MYOF, NAA50, NDRG3, NFKBIA, NKX3-2, NPAS1, NPR1, NPW, NSMCE3, NUAK2, NUCLEOLIN, NUDT22, NXPH3, OIP5, OR4A15, OR52K2, OTUD4, OXSM, PABPC3, PAX8, PCDHB5, PCDHB9, PDLIM7, PDZRN3, PHF7, PI16, PIANP, PIGX, PIK3CA, PKMYT1, PLA2G4F, PLGLB1, PLPP4, PPARGC1A, PPP1R1B, PRKCI, PRRT2, PSKH1, RAB21, RAP2B, RELB, RELL2, RNF122, SACK1D, SAE1, SCGB2B2, SDHB, SDSL, SERP2, SH2D4A, SLC17A9, SLC5A3, SLC7A1, SLC7A5, SLX1A, SMCO2, SNCAIP, SNRNP27, SP5, SPRY1, SQLE, STON1-GTF2A1L, SYNE3, SYT3, TACC3, TMEM120B, TMEM138, TMT1A, TOGARAM2, TPM1, TRERF1, TRIP12, TTLL8, TUB, TULP3, UBTF, UCHL3, UXT, ZBTB46, ZMIZ2, ZNF263, ZNF596
Column: mmc1.docx-4-Gene
Caption: Online Repository text

Genes (161): ACTBL2, ACTL9, ADAM8, AFP, AGBL2, AGER, AIFM2, AIMP2, ALDH1B1, ALPK2, ANO7, ANO9, APOBEC3G, APOL5, ARHGAP6, ARHGDIB, ARRB1, ARRDC4, ARVCF, ASB2, ATF6, BLM, BRD10, C19orf67, CCDC134, CCL11, CCL15, CCL27, CD19, CD274, CD83, CDCA4, CDCA8, CDH6, CENPM, CHMP5, CHRDL1, CHST8, CILP, CLN8, CNN1, COL13A1, COL4A6, CRMP1, DDN, DGKG, DHODH, DIPK2A, DKK1, DONSON, DPH7, DPT, E2F2, EDN1, EIF4EBP1, ELMO3, ETV1, EYA2, FABP5, FAM229B, FMO2, FRMD4A, GAREM1, GRK3, H1-5, HEG1, HLA-DRB3, HOXA10, HR, ID4, IL17REL, IL23A, IL6, IRAK2, IZUMO4, JCHAIN, KBTBD3, KIF23, KISS1, KLF7, KRT18, KRTAP10-5, KRTAP13-2, LIG3, LIPN, LRRC66, LSR, MMP3, MTFR2, MXRA5, NDUFS8, NFIA, NNAT, NOP16, NTN1, ODC1, OLFML2A, OPN1SW, OR10G9, OR1K1, OR2Y1, OR6N1, OR8B8, OXER1, PANX3, PDE4D, PDSS1, PFN1, PGAM5, PHEX, PHLDA1, PLA2R1, PLAT, PLCB2, PLCL2, POLR2F, POTEF, PPL, PRPS1L1, PSG8, PTPRU, PXDN, RASA4, SCN2A, SCN7A, SCX, SDCBP2, SEMA3D, SGIP1, SGO2, SH2B2, SHCBP1, SIPA1L2, SNAPC2, SPTBN4, SPTLC3, SRPK3, STIMATE, SYNE2, SYT7, TAGLN, TBC1D22B, TCIRG1, TGFBI, TMEM278, TNC, TNFRSF12A, TUBA1B, TUBB2A, TUBGCP4, ULBP1, URB2, USP21, USP9X, VCPKMT, WARS1, ZIC4, ZNF165, ZNF606, ZSWIM1, ZWINT
Column: mmc1.docx-4-Gene_1
Caption: Online Repository text

Genes (18): ACTG2, AFP, AGER, AIFM2, ARRB1, BLM, CFAP144, COMP, DCHS1, DHODH, DONSON, E2F2, HBA2, PSG5, SLC7A1, SLC7A5, TACC3, VCPKMT
Column: mmc1.docx-5-Unnamed_0
Caption: Online Repository text

Genes (250): ABHD3, ACSL6, ACTR3C, ACTR5, ADAM11, ADCY2, ADGB, ADGRA1, ADRA1D, ANGPT4, APOM, AQP1, ARHGAP26, ARID3C, ARMCX6, ASB5, ASCL1, ASNSD1, ASTN1, ATP13A1, B3GALT1, BAIAP2L2, C10orf67, C1QL4, C1QTNF3, C1orf105, C3, C6orf15, C9orf152, CAB39L, CACNA1I, CALML4, CASD1, CCNH, CD244, CDCA3, CEACAM18, CEACAM7, CENPT, CGAS, CHRNA9, CNFN, COX5A, CPXM2, CRISPLD1, CTCFL, CTSL, CYP27C1, CYP7B1, CYTL1, DCHS2, DCTN3, DKK2, DNAH2, DRAXIN, DUOXA2, EAPP, ECHDC1, EFHB, EGFL6, ELF5, EPHX4, ESD, EXOC5, EXOC6B, FABP9, FAM110B, FAM171A2, FAM177B, FAM184B, FAM43B, FASTKD3, FCMR, FCRLB, FGD4, FHL1, FIGLA, FLVCR1, FOS, FOSB, FOXS1, FREM2, FUBP1, GJA8, GLB1L, GOLGA6L2, GPR183, GPR37, GYG2, HEPACAM, HEPH, HLA-DRB1, HRNR, HSD17B13, ICAM2, IL1B, INHBC, INPP5B, IQCH, IRX1, ITM2A, KCNG3, KCNH6, KCNU1, KCNV1, KHK, KIF26A, KIR3DL2, KLKB1, KMT5B, KRT81, KRTAP23-1, LCE3B, LHFPL7, LRCH4, LRRC70, MAF, MAP10, MAP6D1, MAPK4, MAST3, MED12L, MMP16, MRPL55, MS4A8, MT-ND6, MTTP, MUC21, MYH4, MYL7, MYO15A, MYRIP, NAA38, NCOA2, NEFH, NET1, NFE2, NMNAT1, NYNRIN, OLFML1, OLFML2B, OPTC, OR11H6, OR51B4, OR5M1, OR6A2, OR6K3, OSBP2, OTOS, PAIP2B, PAQR5, PAQR6, PARD6B, PCDH12, PCDHAC1, PDILT, PECAM1, PGAP4, PGLYRP4, PHF7, PLD5, PM20D1, PNMA5, POLD4, PPM1L, PPP1R36, PPP4R3C, PRR23A, PRX, PTCHD1, QSOX2, RAB4B, RFX2, RGPD1, RIBC2, RNASEH2B, RNF212, RPE65, RSBN1L, RTF1, RTP1, RUSC2, SAE1, SCAPER, SCN2B, SDSL, SHC2, SHISAL2A, SHPK, SIX3, SLA, SLC12A5, SLC17A3, SLC17A9, SLC27A4, SLC32A1, SLIT2, SMDT1, SMTNL2, SNRNP27, SPDYE1, SPP1, SRRD, STAG3, STAMBPL1, STAP1, STOX1, STYXL1, SULT4A1, SYNGR4, TACR3, TAOK2, TBX10, TCFL5, TDO2, TDRD6, TFAM, TIAM1, TIMM44, TIPE2, TMC5, TMEM174, TMEM223, TMEM44, TP53TG5, TPH1, TPH2, TPRKB, TRIP12, TSSK2, TTR, UNC5CL, USP4, UTP23, VMO1, WDR55, WDR72, ZC3H11D, ZFR2, ZNF266, ZNF280A, ZNF423, ZNF430, ZNF583, ZNF607, ZNF768, ZNF778, ZNF823, ZSCAN26, ZSWIM5
Column: mmc1.docx-6-Gene
Caption: Online Repository text

Genes (258): ABCB7, ACP3, ADGRB3, ADGRG2, ADH6, AFMID, AJAP1, AMBP, ANKEF1, ANKRD34A, ANKRD34B, AP1M2, AP1S2, ARAP1, ARFGEF1, ARHGAP27, ARHGAP44, ASPHD1, ATP1A1, ATP8B3, AVL9, BCL9L, BEGAIN, BEND6, BEST3, BLID, BORCS5, BPIFA2, BPIFB6, BTBD19, C18orf54, C21orf58, CACNG7, CALHM5, CAPNS2, CCDC110, CCDC89, CD36, CDA, CEP97, CFAP96, CHDH, CHN2, CLDN20, CLEC4G, CLMB, CLNS1A, COL11A2, COL23A1, COL4A4, COPG2, COPS6, CORO1B, CPAMD8, CPVL, CRISP3, CT45A5, CTAGE4, CYP46A1, DBF4, DCAF15, DEFB128, DEPDC1, DHDDS, DLEC1, DNPH1, DONSON, DPRX, DPYSL5, DSCC1, DTX1, DUSP9, ECEL1, EFR3B, EIF3K, ELOVL7, ERMARD, ESYT3, ETFDH, FAM81A, FAM9A, FASTKD2, FBXO47, FMN2, FOXE3, GAB1, GABRA1, GALR3, GBX1, GLS2, GLYATL1, GPR20, GPR32, GPX6, GRIA3, GUCY1A1, HEBP2, HOPX, HSF2BP, IFNA2, IL11RA, IL1R2, ILF2, ILKAP, INPP4A, INSL5, INTS8, IRAK3, KCNA6, KCNK18, KCNRG, KCTD14, KCTD16, KIF18A, KLC2, KRT17, KRTAP10-12, LECT2, LMO3, LOC389831, LPCAT2, LPO, MALT1, MAML1, MFSD2A, MLC1, MND1, MOBP, MORN5, MRPL12, MRPL16, MRPL3, MRPL48, NDRG2, NDUFA9, NDUFS3, NECAB1, NEUROD6, NKD2, NKX6-1, NLRP10, NOS1AP, NSFL1C, OPRPN, OR10AD1, OR4K14, OR8S1, PACSIN1, PAPLN, PATE2, PCDH8, PCDHB6, PCDHGB3, PCIF1, PDGFRL, PFKFB1, PIP5K1A, PITPNM2, PKHD1L1, PLA2G4D, PLD3, PLEC, PLEK2, PLG, POLE2, POR, POU3F2, PPHLN1, PRKCE, PRODH, PUS7L, RAB17, RAB33B, RAB6B, RABGAP1, RAD9B, RANGRF, RASAL2, RHPN1, RPL14, RPP21, RSPH6A, RTL9, RTP3, SACK1D, SALL1, SAPCD2, SARS2, SBNO2, SDC2, SDHB, SERPINB12, SFTA2, SFTPA1, SHC4, SHMT1, SLC15A1, SLC17A1, SLC35D3, SLC4A11, SLC60A1, SLC7A2, SLCO1B3-SLCO1B7, SLCO2A1, SLCO2B1, SOX6, SOX8, SRSF3, STAT4, STIM2, STK31, STK38L, STKLD1, STN1, SYT1, TADA1, TAF10, TCL1B, TCN1, TEX264, TIFA, TLE1, TMEM60, TMPRSS11F, TOR2A, TREM2, TRIM29, TRIM50, TRMT13, TSPAN8, TST, TYROBP, TYW3, UBA6, UBASH3A, UBE4B, UCP2, USF1, UTP6, VAV1, VILL, VLDLR, VN1R1, YIPF3, ZBTB16, ZC3HC1, ZNF142, ZNF208, ZNF334, ZNF420, ZNF445, ZNF536, ZNF660, ZNF700, ZNF77, ZNF787, ZNF804B, ZSCAN23
Column: mmc1.docx-6-Gene_1
Caption: Online Repository text

Paper: PMC5338875
